Paper: PMC9293706
Source: Rummagene, which extracts columns of genes from supplementary tables. Genes are given as human symbols even where the study used another organism, and not in the table's order.

Column: mmc1.docx-1-gene
Caption: Multimedia component 1
Genes (588): CKAP4 CCNL1 RAB20 NR0B2 DEPP1 ZNF419 ATG101 SERTAD3 CCNG2 ZNF830 BMAL1 OTUD1 CCDC9 TSC22D3 EHHADH NR4A3 ZDHHC11 ELMO1 CASTOR1 PHKG1 MKNK2 SOX13 NUDT13 LRRC8A BMP2 SMIM3 SPESP1 ZNF189 PELI1 LRRC10 PLEKHG1 CRISPLD2 LUC7L PHF13 PXN DOT1L TMEM100 RAMP2 TBPL1 PPAN TLR2 ATAT1 STX2 MERTK SLA KIAA0040 CCDC86 MIDN SPSB1 JMJD7 GAS2L1 RNF19A ZBTB7B GTF2IRD1 TMEM204 FRMD8 ELL2 TNFRSF21 NUDT16 LRRC4 HYAL2 PRKX SIN3B IFNGR1 KLF4 CARMIL1 GPR183 SYPL2 ABRA ELFN1 SLC22A5 APOLD1 USP53 KCNK1 GIMAP5 ADM BAIAP2 KLF15 GGT5 SRGN LSS ZNF579 TCAP PNRC1 ATOH8 CA11 HAND2 H3-3B ZNF26 GTPBP2 FBXL12 PLEKHF1 SOCS3 INHBB FAM174B CHGB MXD1 HHEX FOXO3 SLC25A25 TAMALIN DUSP1 RBM39 TAF1D KLHL36 PDE9A PTPN1 EGFL7 SOX17 RPGR FGR PPM1B XK DUSP5 MT1M SMARCD2 VMP1 HIGD2A MASTL SH3PXD2B SNAI1 BRD4 SESN1 PRR16 ZNF263 APLN AKAP17A PREX1 PCDH1 STARD8 EFHD1 PTPN13 TMEM91 H2AZ1 CRACDL AHDC1 PLIN4 HES1 BHLHE40 CCNH ZFP36L1 CASP3 LTF SLC19A2 ATOSA ZUP1 FAM124A CHRAC1 FGF11 SYTL4 TOB2 ADAMTS4 FHL5 CCN1 TCIM CBLB TNFAIP3 ERRFI1 LIN37 ZNF331 BID CLK1 LONRF1 CDC42EP4 SLC2A3 GRK5 CLMN DOCK6 RFTN2 SLC38A2 SH2D3C TBX2 PIK3R1 SHISA3 RAB8B ZNF232 PDE7A NXT1 LRCH1 AREG WASF3 PTGDR2 SEC14L1 PEAR1 SDC4 NFKBIZ CEBPD PLD2 ZNF219 NEURL1B RGS16 ATP1A3 NANOS1 PLA2G5 SLC25A29 TAF5L PXYLP1 C1orf226 KLF6 ATF3 SERP2 IL6 ARHGEF15 NFKBIA FGD4 MALL CNKSR3 FGF14 ING1 PLIN2 SMOX TSPYL2 LDB2 IRS2 ABHD14A TRIM63 FXYD6 MTMR14 NKX2-5 RASD1 CBX4 GIGYF1 CD79B TMEM18 NAV1 MYC DUSP6 APLNR ATP1A1 DDX27 RGCC TNS2 SAFB2 NR4A2 OGFRL1 SLC16A1 ARRDC4 CLDN5 CPM CIART PIM1 NPIPB3 ARL6IP1 SGF29 NEURL2 PLK3 MAP3K6 IP6K2 CXCR4 GJA1 STC1 CX3CL1 CCDC85C FRMD5 HDHD3 SEMA4B TAL1 RNF34 DPF3 SIRT1 LAMA3 TSC22D4 RBM38 KCNE4 IGSF5 CXXC5 BRD2 ZBTB49 ATP6V1F RASSF1 FLACC1 DDIT4 MT1E NR4A1 H2AX GATA4 PXDC1 PPP2CB RGS2 TSC22D1 ACKR3 CREM CDKN1A CSRNP1 FOXO1 MIER2 CXCL12 WTAP MTHFD1 TMEM150A SNPH ASB2 CAVIN2 GPRC5B ANKS1A ITGA10 ARHGEF10L CACNA1H SYBU SPSB3 RRAD ITPRIP AXIN2 MAN1C1 BBS12 EGR1 C6 KRABD3 NDEL1 SLC35G2 ARID5A ADORA2A SLC25A28 DLL1 NCAM1 PML NAP1L5 SORD ARL4D TM4SF1 SAMD10 HERPUD1 CBFB CBLN1 GPR157 ACTC1 RND3 JAM2 MEPCE CLEC1A FN3K MT1A EFNB1 FLNB LAMB1 ZFP36L2 SOCS1 RASIP1 PPP1R16A MCL1 TMT1A FAM117A TRIB1 MCF2L IL33R BTG3 RTKN JUNB TELO2 GALNT17 HRC IRAK3 JUND KCNE1 TRIM7 RGS1 LHX6 ELK1 LARP6 UBALD1 MMP15 GARIN1A CDC37L1 ALYREF HSPA1B GRB10 PPP1R15A B4GALNT3 DPYSL4 FAM91A1 SLC25A33 DIPK1C UBC PFKFB2 FOSB CXCL2 BTG2 CEBPB PDCL3 IER5 MTHFD2 PLPP7 GTF2B MPI CYSLTR2 ITPKC JARID2 PALD1 NOTCH4 SLC7A8 C3orf18 MED30 PANK1 PNMT ZBTB16 CDC42SE1 SLC31A2 PPP1R3C COL4A4 EMILIN3 SERTAD1 KHDRBS3 PPP1R15B PTPN9 ERF TEPSIN IGSF1 CDH23 MCM7 TNFRSF10D PTX3 TMCC3 CRTC2 CLK4 KCNA5 TMEM223 FBXL22 GADD45B TSPAN6 EFNA1 SLC14A1 ATPSCKMT SPRY2 GJA4 ICAM2 MXD4 B3GALNT1 ABLIM3 SRSF3 HNRNPA0 STARD13 PER2 ADGRG1 FHL3 ZDHHC9 PPP1R3G DENND3 C11orf96 P4HA1 BAG3 CSPG4 SGK1 CYTH1 PDE7B SHC2 TPSAB1 FKBP5 S1PR1 CKS2 RBMX2 SCHIP1 DNAJB1 MTUS1 DAND5 FNIP2 ZNF692 MPP3 SLC15A4 RHOB B3GNT5 HCFC1R1 ZFP36 KLF9 RBPMS CTSA FOS PHC2 TANGO2 SMAP2 PITPNB IP6K3 MMP19 DOCK9 GLUL PPP1R3B ZNF703 HCN2 SFPQ NCKIPSD DHX35 TXNIP ARV1 GADD45G RHBDF2 RHOF GSTZ1 MAN2C1 SNRPE CHST3 EGR2 TLE1 ZBTB48 AGTR1 TM7SF2 PACSIN2 BCL6 SLC43A1 SMTN ZMYM3 MAFF FMNL2 MRTFA PWWP3B ATP10D DIRAS1 PPARGC1B PLPP3 SERPINE1 HSPB2 MAX ATAD2 CCND3 JUN CLEC3B ELOVL2 CCDC6 USP31 NEDD9 FOSL2 AZGP1 EGR3 COL4A3 XIRP1 KLF13 WT1 SIK1 TGIF1 TBC1D10A SRXN1 SRSF6 EDNRB ZNF622 ARRDC2 PDK4 PIP5K1C MT1X NPC1 TPSB2 RASD2 TIPARP SH3RF1 ADAMTS1 EIF2B2 PIM3 LYAR ZNF385D EVA1C LPIN3 ATAD3B H4C8 SLC30A3 DAAM2 KCTD3 SH3BGRL2 NOVA2 NHSL1 GNA13 MT2A ZC3H12A ELL SOCS2 TACC1 PER1 PDE4B DUS3L FAM133B REC8 UBALD2 TSPAN2 NFIL3 TRA2A ARID5B JOSD1 LNX1 SRSF2 CCL11 LSM7 TIMP3 FAM53B IER2 THOC6 FBXO42 RAB3A TSPAN13 SETD6 KLF2 DPP4 ELF1

Column: mmc1.docx-3-Gene
Caption: Multimedia component 1
Genes (234): EREG FRMD7 CPN2 CLEC7A TMEM130 CIDEA PLEKHD1 FOSB CUX2 S1PR4 SMOC1 PRAM1 SCML4 NLRP12 SCGN GOLGA8M CAPN6 ACVR1C CLEC4E FAN1 CCR1 AHRR CACNA1I GRM1 CXCR2 NPPA MAGEC3 EGR4 GALNT5 PRKAG3 AQP9 FOXS1 CRYBB1 LAG3 FAM9C PCK1 ZNF488 ADIPOQ GPD1 CD1C SCIMP RGS18 NUDT10 UBR7 NTN1 CIDEC SELE SIGLEC10 NCF1 NRCAM FPR2 PHF24 IL18RAP ADAMTSL1 CCL19 APCDD1L XPNPEP2 QRFPR LEP IL2RG TNNI1 IRF8 SLC11A1 RGS16 SIK1 LRG1 CD177 PHYHIPL ADGRE3 KYNU CTSW FHAD1 POLR2J2 CD300A VNN2 CD33 MFSD2A SCD CFAP119 SLC19A3 PLA2G2A SOCS3 APOBR TIMP4 IFI27 CD1E ADAM12 PHRF1 SALL1 GZMA NUDT4B EGR1 RND1 PDE6A LVRN PKHD1L1 METRNL GPR183 EMID1 S100A8 LENG8 DAPP1 SHISAL1 EGR2 TF MYO1G NSUN7 CSF3R CFAP57 HSH2D DNER CYTIP HK3 ALKAL2 FCN1 CSTA RNASE6 IL1B ABCC3 FOS CD300E KCNK17 CXCR1 S100A9 BRINP2 TLR6 UTS2R DHRS11 RBP4 IL6 NOL4 RGS1 NPB PDXDC1 CEBPA CPXM1 C16orf54 ADGRG3 EGR3 IL1R2 CD69 THRSP FCN2 LGALS12 CDC50B GJA5 C2CD4B SLC22A14 TRARG1 IL2RA EPHB3 CXCL2 AKT3 TLR8 FGF10 ZFP36 FPR1 MMP9 PGCKA1 TREM1 GOLGA6B KLHL40 SPMIP1 CLEC10A ARL11 CHRNE PLA2G4E SPTA1 ITGAL ITLN1 COL20A1 POU2F3 KCNJ9 C8G SNTG2 FBLL1 IL10RA GLT1D1 CNTN1 DYNLT5 SPP1 NPAS1 RASGRP4 RTN4RL1 NPAS4 CLVS2 CXCL8 PLIN1 HMOX1 MBOAT7 ACSM5 ERVMER34-1 CNTNAP3B ANKRD18A LRRC52 CXCL1 CYP4F3 S100P SELL IGLL5 GYG2 FCER1A GTF2H2C DDAH2 MATN4 CATSPERZ PLAC8 SIRPB2 MNDA FRZB LYZ JAKMIP1 LOC102724594 GAPT SLC5A4 CLMB GRXCR2 DAB1 THY1 RXRG ARFGEF3 UNC80 BCL2A1 BRINP1 SAA1 FCGR3B CACNA1E ADORA3 INTS3 RAC2 SCN11A COL17A1 PRRX2 EVA1A

Column: mmc1.docx-4-Gene
Caption: Multimedia component 1
Genes (16): THY1 NPAS1 CDC50B PRRX2 COL20A1 FOXS1 NPAS4 NPPA MATN4 APCDD1L FRZB PDE6A ADAMTSL1 UNC80 SCN11A TMEM130
